Paper: PMC10083138
Gene lists read by software from the paper's tables and supplementary files (Rummagene). Names were converted to human gene symbols, whatever the organism studied; row order is not kept.

Column: 10803_2023_Article_5897.nxml--Genetic_subgroup
Caption: accurately classify each genetic subgroup. Results from the cross-validation procedure are presented in Table **3**  Classification model performanceADNPCHD8DYRK1AGRIN2BSCN2A
Genes (5): CHD8, GRIN2B, ADNP, SCN2A, DYRK1A

Column: 10803_2023_5897_MOESM2_ESM.xlsx-SITable2-gene_gene
Caption: Supplementary file2 (XLSX 18 kb)
Genes (24): DYRK1A, GRIN2B, POGZ, CHD1, WDR33, DSCAM, FOXP1, TBL1XR1, CTNNB1, MED13L, TRIP12, KDM6B, SCN2A, ARID1B, CHD8, WDFY3, PTEN, TBR1, ADNP, STXBP1, CHD2, LARP4B, SETD2, SETBP1
